Paper: PMC5520903
Gene lists read by software from the paper's tables and supplementary files (Rummagene). Names were converted to human gene symbols, whatever the organism studied; row order is not kept.

Column: cddis2017244a.nxml--Gene_symbol
Caption: 43, 44, 45, 46, 47, 48, 49, 50, 51, 52, 53 is given in **Table 1**  Selected target genes transactivated by MYBL2Cell cycle regulationAURKACCNA1 (Sp1-mediated)CCNA2CCNB1CCND1 (Sp1-mediated)CCND2 (repression)CDK1CDK2 (repression)CDKN2A (repression)CENPFCEP55FGF4FOXM1KIFC1; KIF2C; KIF4A; KIF14; KIF20A; KIF23MYB (repression)MYBL2 (Sp1-mediated)MYCNUSAP1PLK1PRC1TOP2ACell survivalBCL2BCL2L11BIRC5CLUVDAC2DifferentiationNANOGPOU5F1SOX2Invasion/metastasisSNAI1
Genes (22): BCL2, SOX2, SNAI1, CCNB1, AURKA, NUSAP1, POU5F1, VDAC2, CDK1, CENPF, BIRC5, CLU, NANOG, BCL2L11, PLK1, TOP2A, FGF4, FOXM1, CEP55, PRC1, MYC, CCNA2
